Paper: PMC12674883
Gene lists read by software from the paper's tables and supplementary files (Rummagene). Names were converted to human gene symbols, whatever the organism studied; row order is not kept.

Column: 5109434.f1.xlsx-List-Gene_ID; 5109434.f1.xlsx-List-Symbol
Genes (267): CA12, DNAAF2, IKBKG, NME5, IFNGR2, KIR2DS4, ALMS1, DYNC1LI1, G6PC3, GINS1, ARHGEF38, DRC2, NOS1, IL10, CFAP221, TNFSF13, IRF8, DNAH5, DRC1, DNAH7, LZTFL1, SLC4A4, LRBA, RSPH6A, SMAD4, FBN2, SLC8A3, TGFBR2, BBS7, RSPH9, CFAP161, ODAD3, DNAH14, GPC6, AK7, FCGR2A, DYNC2LI1, MPEG1, IL12RB1, MKS1, TTC12, SMAD7, HPS4, COL3A1, IL12RB2, RSPH1, HPS1, MYO7A, RSPH3, ATP7A, IFRD1, DNAH2, CFAP298, IFNGR1, NAT14, STAT1, FBLN5, SPZ1, DNAI1, MNS1, BBIP1, ACAN, SH2D1A, DYNLT1, FUT2, NME9, BBS1, SCNN1A, CYBB, MCIDAS, PIK3CD, SERPINA1, BLM, PPIL6, DYNLT2B, IL12A, CCDC40, RIN2, CLEC4D, LTBP1, TTC8, CFAP300, KIR3DL1, DNMT3B, TAP2, CEP290, BBS9, HLA-C, DNAH17, DYNC1LI2, KIR3DL2, DYNLT5, DNAJB1, DCTN5, CORO1A, FBN1, GSTM1, GSTP1, CFDP1, SMAD3, ARL6, FLCN, ODAD2, DNAJB13, DYNLL1, DNAI4, DNAAF4, USB1, HSPG2, ROPN1L, TGFBR1, DNALI1, WFDC2, SFTPC, GPC3, DNAH10, OFD1, DYNC1H1, STK36, SPAG6, FCN2, DNAH11, DNAH6, B9D2, NFKBIA, EFEMP2, DNAAF1, MMP8, CCNO, TGFB2, RSPH4A, DYNC1I2, RFX5, GAS2L2, IFT172, DNAH9, DNAI3, ZMYND10, ZMYND12, DEFB1, ATM, COL1A2, DNAH3, SLC26A8, PEPD, DYNLT2, LTBP2, DYNLL2, ELN, WDPCP, RAG2, COL5A2, B2M, ADAMTS2, SPAG1, AK1, MMP9, DNAL1, TRIM32, MKKS, NEK10, POLA1, KATNB1, DNAAF6, ISG15, CIITA, RPGR, CCDC63, TAP1, DPCD, BBS5, RAG1, RFXAP, DNAAF5, BBS10, DCTN6, NME8, CCDC39, DCTN2, MST1, CXCL8, DNAAF3, IFT27, DYNC1I1, SLC6A14, LTBP4, DCTN3, CXCR1, DAW1, MST1R, DYNLRB2, SMAD6, SPAG17, DNAL4, DRC4, PLOD1, CFAP57, SLC34A2, KIR2DL3, TIMP3, GPC5, TNXB, CFAP418, VCAN, DNAH12, RSPH10B, LAMA4, KIR2DL4, BBS4, CARD9, GATA2, TEKT2, HYDIN, SMAD2, CROCC, TGFB1, MFAP2, RFXANK, CSPP1, SCNN1B, TEKT1, AGER, DNAAF11, DNAAF19, FOXC2, DNAH8, COL1A1, LRRC56, AK5, NBN, FOXJ1, DYNLT4, BBS2, CEP164, NOS2, SDCCAG8, SPEF2, TAPBP, MMP1, ODF2, DNAI2, KIR3DL3, DIAPH1, FKBP14, LAT, MBL2, DYNLT3, STAT5B, SLC9A3, ELANE, DCTN1, ODAD1, ODAD4, IL12B, DYNC2H1, BBS12, COL5A1, SPAG16, TP73, CFTR, IL6ST, DCTN4, SLC26A9, KIR2DL1, DYNLRB1, SCNN1G, DNAH1
